Paper: PMC13680429
Source: Rummagene, which extracts columns of genes from supplementary tables. Genes are given as human symbols even where the study used another organism, and not in the table's order.

Column: 41538_2026_959_MOESM1_ESM.pdf-25-Protein
Genes (6): ITGB7, IL17A, IL12B, SERPINA3, TNF, CRP

Column: 41538_2026_959_MOESM1_ESM.pdf-26-Unnamed_0
Genes (5): SOD2, OCLN, SOD1, CDH1, CAT
